Source: Rummagene, which extracts columns of genes from supplementary tables. Genes are given as human symbols even where the study used another organism, and not in the table's order.

Genes (10): BLK, BMX, BTK, EGFR, ERBB2, ERBB4, ITK, JAK3, TEC, TXK
Column: fonc-11-720704.nxml--Kinase
Caption: with ibrutinib, and displayed no in vitro activity against EGFR or ERBB2 (27) ( **Table 1**)  A comparison of half maximal inhibitory concentrations of BTK and members of the TEC protein kinase family by acalabrutinib, ibrutinib, and zanubrutinibBLKBMXBTKEGFRERBB2ERBB4ITKJAK3TECTXK

Paper: PMC8630614
